Gene lists read by software from the paper's tables and supplementary files (Rummagene). Names were converted to human gene symbols, whatever the organism studied; row order is not kept.

Genes (14): FTO, HNRNPC, METTL3, YTHDC1, IGF2BP3, METTL16, ALKBH5, IGF2BP2, YTHDF2, METTL14, RBM15, YTHDF1, YTHDF3, HNRNPA2B1
Column: v1.xml-Table_2-m6A_regulators

Paper: PMC13788675
